Paper: PMC3753299
Gene lists read by software from the paper's tables and supplementary files (Rummagene). Names were converted to human gene symbols, whatever the organism studied; row order is not kept.

Column: pone.0072298.s002.xls-Sheet2-gene_Name
Caption: 5A and 5B, respectively. We identified 126 (P-adj<0.05) differential exon expressions in 66 DEGs (**Table S2**)  Differential exon expression in liver from boars with high and low skatole in backfat. (XLS)  Click here for additional data file
Genes (47): ACOX1 ACP2 ACSL5 AHCY AP2M1 ASS1 ATP5F1A ATP5F1B CD5L CNDP2 CTSZ DDX56 DRG1 FLAD1 FTSJ1 GALE GHITM GPI GRN HACL2 HSD3B7 HSP90AA1 HSPA5 IDH1 IDH3B IK KLK15 KRT8 LAMP1 LMBR1L LTA4H MDH2 NLE1 NOP2 NUCB1 P4HA2 PDIA6 PGK1 PGM1 PMM1 PRDX1 PSMD6 SLC25A25 TNFAIP1 TUBB2A VPS52 XPNPEP1

Column: pone.0072298.s003.xls-Sheet1-BLAST
Caption: In the liver samples, 427 gene polymorphisms were identified in 107 DEGs (**Table S3**)  Polymorphisms in DEGs detected in liver from boars with high and low skatole in backfat. (XLS)  Click here for additional data file
Genes (31): AGXT ARL2 ATF7IP2 ATP5F1D BCAP31 CDK5 COQ5 CRIP3 CTPS1 FAH FASN GAA H1-10 HSPA8 JAGN1 MCFD2 MTFP1 NUDT15 OCIAD2 OSTC PGM3 PPIL1 PTGR2 RNF7 SEC13 SERPINA12 TACO1 TAX1BP3 TUBA1A UROD WDR18
